Paper: PMC9675751
Gene lists read by software from the paper's tables and supplementary files (Rummagene). Names were converted to human gene symbols, whatever the organism studied; row order is not kept.

Column: 41598_2022_Article_24051.nxml--Gene_target
Caption: targets of the differentially expressed miRNAs and thus inversely regulated for each dose (Table **1**)  Conversely regulated miRNAs and their mRNA targets identified using the miRNA Target Filter Analysis in IPAPLTPPLK1DSCC1BTG1SERPINE2FAM111BIQGAP3UHRF1VPS37DHCN2SEPTIN5MDGA1OLFM2CYS1GBP5PRODHFIGNANP32BCKS1BAXLPOLA1BRI3BPSOCS2CYTL1SNX22SDC1TFRCPIRCDCA7LMNB1LHX9DHCR24PRRX1TOM1L1STARD4PHF19CCDC86NAA15PAQR8DNAJC25-GNG10BRl3BPCCSAPNOTCH2TDP1C2orf69CREG1IL1RAPL1RRM2PRIM1DOCK5HMGA1IGF2BP2MYCHMOX1MARS2SLC25A34SLC7A1FAM117BNEK7NAP1L5QSER1ELK3SLC7A2OAFNFATC2SLC25A22G6PD
Genes (66): ANP32B, AXL, BRI3BP, BTG1, C2orf69, CCDC86, CCSAP, CDCA7, CKS1B, CREG1, CYS1, CYTL1, DHCR24, DNAJC25-GNG10, DOCK5, DSCC1, ELK3, FAM111B, FAM117B, FIGN, G6PD, GBP5, HCN2, HMGA1, HMOX1, IGF2BP2, IL1RAPL1, IQGAP3, LHX9, LMNB1, MARS2, MDGA1, MYC, NAA15, NAP1L5, NEK7, NFATC2, NOTCH2, OAF, OLFM2, PAQR8, PHF19, PIR, PLK1, PLTP, POLA1, PRIM1, PRODH, PRRX1, QSER1, RRM2, SDC1, SEPTIN5, SERPINE2, SLC25A22, SLC25A34, SLC7A1, SLC7A2, SNX22, SOCS2, STARD4, TDP1, TFRC, TOM1L1, UHRF1, VPS37D
